Paper: PMC11623948 (part 1 of 3)
Source: Rummagene, which extracts columns of genes from supplementary tables. Genes are given as human symbols even where the study used another organism, and not in the table's order.

Column: jciinsight-9-183516-s137.xlsx-Extended_Table_1-Extended_Table_1_Differentially_expressed_genes_in_NOTCH1_-_vs_NOTCH1WT_in_control_condition
Genes (813): SLC1A1, DACT3, UNC13D, GDF3, SCG2, TNFRSF19, PRRX1, SOX9, FABP3, IRF6, KLHL4, SHISA3, MGP, LIMS2, CADM1, TWIST1, P4HA3, EDIL3, INKA2, HPSE, NRG2, PAPLN, SLC5A12, ELOF1, ALDH1A1, NSUN6, PDK3, FGF1, HES4, PNPLA4, POLR2M, ATP1B1, GRIK4, CCNA1, VSIR, C17orf58, PODN, PLA2R1, PIK3CG, STEAP1, MPZL3, ANK2, IGF2, ART4, ST6GALNAC2, ADGRA2, ZIC3, ASB9, TBC1D8B, TSHZ3, DAGLA, HAPLN1, NFIA, FRMPD2, ZFPM2, SERTAD4, HTRA1, TTBK2, IER3, NCALD, ARSL, RUNX1T1, WARS1, PLOD2, PMAIP1, LRRC55, TENT5B, SOCS2, COL3A1, NFKBIZ, FNIP2, ELFN1, LCTL, IL27RA, BAALC, ABLIM1, EFNB1, SLITRK5, LYVE1, FRY, PROM1, FZD8, NREP, TEX15, TBX1, ZNF883, CENPV, PITPNM3, NKAPL, LTBP1, THBS2, SPACDR, ARHGAP33, IFI30, SDC2, GPR68, SLC29A2, RARB, SLC2A1, SLC49A3, RAI2, CERS4, ZNF605, HOXA5, ENOX1, DDR2, JDP2, SCNN1D, ACTG2, ZNF736, CLSTN2, SPTBN5, DNASE2, PLEKHA6, TMEM140, PLXDC2, COL11A1, TIAM1, ITLN2, CD36, EYS, RAB20, AJM1, OTULINL, EMILIN2, PCSK5, WWC1, SIX4, NANOS1, CCDC3, INSYN2B, ABCA8, BMPER, PPP1R3B, FRMD5, IGFBP3, GJA1, THSD7A, FABP4, LRP5, ADAM22, PCED1B, SLC35F1, CALHM2, ZIC1, DOC2B, EGFLAM, LGR4, CDKN1A, EHBP1L1, ZFP62, SIRPA, CSPG4, PANX2, SAT1, DRC11, AMH, PLXNA1, KCND2, PAG1, PDE2A, TNFSF4, GPRC5A, MAP3K9, EFNB2, DNAJC22, KAZALD1, NIBAN1, RRAGD, ZNF287, ADAMTS2, CCL23, KCNN3, ZNF257, MSMP, HSD17B8, CPED1, ZNF132, NXN, SLC46A3, TRO, LTBP4, ETV1, FXYD6, SUCNR1, GJA4, EEPD1, MCTP1, OAS3, ADAMTS1, TAPBPL, PDE4A, FAR2, TNFSF15, GPIHBP1, PLA2G4A, CXCR4, TRIML2, TNC, P3H2, VWCE, RPGR, XKR4, OPLAH, ANKRD55, CCDC142, UST, NFIC, TLX1, IL12A, HOMER2, WDR72, MYO7B, STBD1, IL1R1, LRATD1, ZNF585B, IRX1, IL17RE, PDGFRB, FERMT3, VAT1L, LIN7A, PDGFC, ANPEP, STC1, CLEC1B, C17orf67, GATA6, LRRK1, ARHGAP25, MET, TMIGD3, SLFN11, SYT1, NKX2-5, EIF2S3, F2RL2, INSYN1, PCDHGB1, RAMP2, FOXS1, DKK1, LYPD1, MTSS2, MYLK, ANXA1, MBP, ZNF717, RASGEF1B, FBP1, ZC3H8, ZNF492, CLU, KIF19, ROBO3, SLC18A3, KLF5, MICAL2, PROX1, ACP5, CCDC102B, LIN28A, BMP4, FLRT3, ZNF248, EFEMP1, NPAS2, PHYKPL, SLCO2A1, FOXP1, CDKN2A, NEURL1B, HEY1, EPB41L3, TSPAN5, CRMP1, PCDH10, LOC128125822, TXNDC5, STON2, CLGN, CYSLTR2, BPGM, PCDH18, EFNA5, SH3BP1, RCAN2, RGPD2, ZFP3, XIRP2, ATOH8, LAPTM4B, NPR3, ADAM28, TFPI2, MGARP, MINDY2, KCNIP1, COMT, HSPB8, FOXC2, GPR17, JAM2, POU6F2, GRIN2D, KLF15, PMEPA1, CCND1, PCDHB3, CPXM2, CLIP4, OAS1, SEMA7A, SLIT3, TBL1X, CFAP46, PLPP4, PDE3A, TMOD1, IQSEC3, ST8SIA4, NHLH2, GPR83, IFIT1, MAF, TACR1, HFM1, PCDH7, PLA2G4C, ASPHD2, ITGA4, PCDHB8, MAST3, FAM78A, MPV17L, FOXL2NB, FHIT, SLC45A4, CRTAC1, HAND2, SLC35F2, INHBB, CPXM1, OSBPL6, ENTREP2, CDHR1, CEP126, RASSF9, LOXL4, FBLN7, KRT7, APLNR, TENT5C, VGLL3, FRAS1, PCDHGA3, LAMA4, TLR3, HS6ST3, ZIC4, GPM6B, MAN1A1, CYP26B1, SHROOM2, ALS2CL, POLA1, LRRC69, SEZ6L2, RAB3B, SFMBT2, UNC5C, DCAF12L1, ATL1, CDH4, FSTL5, PCK2, FRRS1, LRFN5, PCDHA6, KCNJ12, COL15A1, SDK2, SEPTIN4, NQO1, EDNRB, POPDC3, ADRB2, HNRNPA1L2, CNN1, FOXL2, SPATA6, MUC4, SULT1A1, HOMER1, ASH2L, KLHL29, PTGIR, SLC7A5, LGALS3BP, EVI2B, FEV, COL23A1, SLCO1A2, MYRF, PRCD, PAX6, CHST1, DCLK1, ACTA2, CA2, KLHL13, CPM, BMPR1B, VCAN, FZD2, RNASE10, UBASH3B, AFAP1L2, CYGB, CDH11, INHBA, BOC, SOBP, BTNL9, LRG1, TAF1B, CXCL8, GFPT2, PLEKHH1, NRG3, SLC45A3, RARG, WNT5B, GBGT1, SLC25A53, RNF170, THY1, SPINT2, GP1BB, TPD52, CSAD, SLC6A6, PCDHB5, CTSC, GCOM1, F2RL1, GNG2, ADAMTS3, WDR86, SRGN, TMCC3, LAYN, PKNOX2, SULT4A1, RCN3, ZNF699, DSG2, SPOCK1, CFC1, NAP1L3, ZNF81, DMC1, PUS7, IFI27L2, OSGIN2, NUDT17, NPPB, PTGER3, CNNM1, GJB7, TRMT9B, SATB2, LGALSL, TPPP, FOXC1, NEK8, ASAH2B, MDFI, CCL14, HYAL1, PCDHA5, GABRE, GRIA1, ECM1, BCL11A, IFITM1, GDF15, CH25H, GATA3, WDFY4, COL14A1, SLC2A12, RNF182, STEAP1B, MEGF10, CETP, ZC3H12B, CD200, PLEKHG3, TMEM121, IL4R, PDE10A, RIPOR2, GSDMD, TSPAN7, IRS2, ANTXR1, RIPOR3, MX1, LCN9, PSMB8, KBTBD11, GGTA1, REXO5, SEMA5B, ADAMTS15, MRAP2, CASK, MMRN1, CD22, ZIC2, ALPK3, CA12, SLC2A9, DENND2C, CXCL12, BCOR, CLEC14A, ASAH2, CRACDL, CD248, LRRN4, CBLN2, PCDHGB4, ERFE, AMIGO2, ZNF790, TGFA, LRMDA, PSMB9, GPR157, CCDC80, ZNF185, SYNPO, MEIS3, PRND, SLC12A2, IQGAP2, PNMA8B, TMEM233, C6orf132, HMGA2, SELP, APOL6, CSRP2, BMX, FAM107B, PRKG1, CD24, ARHGAP27, SPON2, G0S2, CHPF, CD79B, CAMK1D, CRHBP, KLHL15, GIMAP7, TMEM100, LRP11, FN1, IL33, ANKS1A, SPON1, RALGPS2, IGFBP6, P2RX7, LURAP1L, IRX5, NTSR1, APOBEC3C, MXRA5, HTR1B, PFKFB4, CYTL1, PITX2, KRT19, L1CAM, MAP4K3, CCL20, TINAGL1, SERHL2, NHS, PTX3, TMC8, ZNF528, BMP5, CXCL11, HOXA4, MAGEA4, CPA4, RASGRF2, TMEM163, GAB3, MCF2L2, COL1A2, SV2A, KMT2B, SOCS1, EEIG1, LOXL1, TNFSF18, EMILIN1, SCUBE3, MMP28, EBI3, REEP1, STARD9, APOBEC3B, H1-2, TRIM4, DLL1, PPARG, HES2, MASP1, ZNF469, PCDHGB5, ZSCAN20, NRN1, ZNF724, SIX2, KSR2, SETBP1, TNFRSF11A, MMP2, HS6ST2, NTM, GJA5, VLDLR, SHC3, BTK, DOCK10, TMEM35A, CMKLR2, SYTL3, TXNIP, JPH1, CLDN7, NAPRT, CD300LG, ADCY7, CFAP298-TCP10L, EPHB2, MYORG, MATN2, OR2I1, ABTB3, MTCL3, AGFG2, CHCHD2, FOXD1, DIPK2B, SH3PXD2A, ADGRL1, ZNF853, SLC6A1, ANO5, CTHRC1, NEFM, RASGRP2, AMIGO1, S100A1, FAM167B, DRC4, OTX2, CEACAM1, BGN, MACROH2A2, KCTD14, TGFBI, ARFGEF3, TBX15, COL1A1, PLXNB3, HEY2, HOXB13, RASD1, PTPRD, GABBR1, AK5, SLC37A2, LYNX1, SLC17A9, TRIM71, ARHGAP20, SAMSN1, APOBEC3G, PRICKLE2, AHNAK, NYAP1, LAMC2, A2M, LUM, TMEM88, SAMD12, RUNX2, CDK14, MOXD1, ALX1, STMN3, SLC1A4, NXPH2, CHRDL1, PCDHB15, GDF6, ESPL1, MAB21L2, YAP1, ALG10B, MYOCD, KCNAB1, GALNT7, JAK3, MYCL, HSPA12B, RASSF5, LITAF, NRK, OGFRL1, NOG, PLXNA4, AQP1, ZIC5, ANOS1, ALCAM, LAMC3, NET1, AOPEP, KCNG1, TFAP2A, GIPC2, ZNF571, SPSB1, TOX, CACNA1C, ZNF112, SBSPON, FBN1, ASPHD1, UCP2, GGT1, PITPNM2, ARHGAP22, LRIG1, OXTR, EID2B, ST8SIA6, LOX, PLD6, QNG1, MRC2, TNFRSF4, SCUBE1, MXRA8, LMOD1, CFP, PCDHGB2, GLRB, SLC7A2, APOO, TBXA2R, SLC9A7, IRS1, SCARA3, CCDC170, COL8A1, RGS16, RAB3IL1, ITLN1, DTX3, OMG, SIGLEC9, NGFR, SEPTIN5, BCL2L1, DIRAS3, NPL, FAM229B, FMN2, ADAMTSL3, GMDS, LRP1, TRIL, HAPLN3, NUDT4, COL25A1, DIXDC1, TRPC4, SPHK1, EMB, C3orf18, NOL3, SAMD5, TLL1, LY75, DNM1, EPHB1, PCDHGA7, GREM1, IL6, NHLRC1, LHX1

Column: jciinsight-9-183516-s137.xlsx-Extended_Table_1-Unnamed_9
Genes (815): RAB20, EFNA5, TPD52, CETP, NKX2-5, UBASH3B, TNFRSF11A, NYAP1, SPOCK1, ASAH2, THBS2, F2RL1, ZNF112, EFEMP1, IL4R, IRS2, GABBR1, RARB, ECM1, TAF1B, NUDT17, EPHB1, COL1A2, MGARP, COL14A1, BTNL9, PPP1R3B, CCDC142, EID2B, APOBEC3B, PIK3CG, SIGLEC9, HOXA4, BMPR1B, FOXP1, CXCR4, FGF1, LRIG1, CBLN2, CFAP46, ENOX1, AJM1, EMILIN2, APOBEC3C, NRN1, COL25A1, ADAMTS1, DCAF12L1, MYLK, CHCHD2, ALDH1A1, SOCS1, EGFLAM, SLC17A9, SERTAD4, PRND, SLC6A1, ELFN1, SULT4A1, LYVE1, KLHL15, DSG2, DKK1, CXCL12, SEZ6L2, TRPC4, PLOD2, SLC12A2, PRKG1, GPM6B, PAX6, FOXD1, HOMER2, NTSR1, PLD6, PMAIP1, PNMA8B, SAT1, PCDHGA7, IL12A, NQO1, APLNR, SDC2, MCF2L2, GLRB, MICAL2, MCTP1, CYGB, CNN1, HYAL1, GJA1, ZIC4, SOBP, ASAH2B, LRRC55, SATB2, RNASE10, HSD17B8, DENND2C, PROM1, LOXL1, PTX3, EVI2B, KLHL13, PDGFC, PCED1B, ST6GALNAC2, ZFPM2, SULT1A1, CXCL8, LAMA4, FEV, SLC2A9, CLEC14A, IL1R1, SRGN, PLEKHG3, DDR2, PLXDC2, SV2A, TPPP, LAMC2, OAS1, ADAMTS2, MGP, CPM, PAG1, BCL11A, FABP3, CCDC170, FOXL2NB, PHYKPL, ETV1, PSMB9, PCDH10, STC1, IQSEC3, ADRB2, ASPHD2, NRG2, OTULINL, CASK, LHX1, ALG10B, GCOM1, NRK, KIF19, TMCC3, SIX2, APOBEC3G, GPR157, UNC5C, NXPH2, TNFRSF19, ALS2CL, CD200, DRC11, TFAP2A, HMGA2, DTX3, RUNX2, HTRA1, ZNF736, NHLRC1, TTBK2, CSRP2, KCTD14, ASB9, TENT5B, LYNX1, NPAS2, OR2I1, WWC1, OGFRL1, BPGM, SLC1A4, LRRN4, FOXL2, CHST1, S100A1, LMOD1, LOX, ANKS1A, TRIM71, FAR2, MDFI, GDF6, LURAP1L, TAPBPL, ZNF257, NXN, WDR86, SFMBT2, OXTR, ANTXR1, DMC1, CMKLR2, RGS16, SLC35F2, AMH, GIMAP7, EEPD1, MXRA5, KLHL29, ST8SIA4, MEIS3, ZNF132, ATP1B1, EMB, KRT19, GPR68, TACR1, PCDHGB5, KCND2, RASSF5, MPV17L, TSHZ3, GABRE, DLL1, MMP28, TSPAN5, SLC18A3, ZNF81, ZNF287, RAB3IL1, EIF2S3, PFKFB4, OPLAH, CPXM2, AQP1, RAB3B, SPON2, LRP5, SBSPON, SCARA3, MRAP2, WARS1, FRRS1, ADAM28, MET, SYNPO, PLEKHA6, KCNG1, GJA5, ART4, MEGF10, ALX1, ZNF790, FAM167B, PDGFRB, CTHRC1, HSPA12B, SETBP1, COMT, PCSK5, KCNIP1, FERMT3, DNM1, CDKN1A, LAYN, ABTB3, ABLIM1, LOC128125822, ANOS1, NCALD, QNG1, MAP4K3, INSYN1, ESPL1, ADAMTS15, GRIK4, HNRNPA1L2, UNC13D, INKA2, CCL20, SUCNR1, MINDY2, MMRN1, FRAS1, CCND1, ACTG2, H1-2, GPRC5A, MAF, AGFG2, CEACAM1, ACTA2, OMG, SHC3, DOCK10, C17orf58, SERHL2, CPA4, ZNF883, TLX1, TNFSF4, SLITRK5, ARFGEF3, LYPD1, BMP5, RAMP2, ZNF571, CLIP4, JPH1, EPHB2, NRG3, LCTL, KLHL4, CYTL1, COL23A1, CPXM1, ZNF699, PCDH7, POPDC3, DACT3, EDNRB, FBP1, CFC1, ZIC5, MAGEA4, ADCY7, ENTREP2, SLCO2A1, KCNAB1, VSIR, ANKRD55, CD79B, TRMT9B, MBP, SLC2A1, HPSE, SPHK1, PTGER3, TMEM140, PCDHGB4, TIAM1, FNIP2, ANK2, SLC37A2, NPIPB3, GNG2, TGFA, ZC3H8, CSAD, ACP5, LRP1, TRO, TNC, EEIG1, CDH4, CERS4, RASGRF2, C6orf132, PDE10A, HAPLN3, GPR17, SLC49A3, TBX1, A2M, ST8SIA6, BMP4, DCLK1, ARHGAP33, AMIGO1, ATOH8, ATL1, RAI2, REXO5, SCG2, SYTL3, MYRF, KBTBD11, TBC1D8B, IL33, HAND2, SPTBN5, TWIST1, IL17RE, MOXD1, P4HA3, BAALC, IER3, NOG, AHNAK, GSDMD, PKNOX2, CRHBP, MASP1, TNFSF18, STMN3, PLXNA4, CCDC80, TNFSF15, SAMSN1, EFNB1, LUM, NFKBIZ, BOC, HOXA5, AMIGO2, THSD7A, SYT1, WNT5B, ARHGAP25, RIPOR2, VGLL3, OAS3, GJB7, REEP1, INSYN2B, RFLNA, CDKN2A, CPED1, MRC2, BMX, PLEKHH1, CD22, FZD8, FOXC2, TOX, RASGEF1B, CADM1, MYORG, TLL1, DOC2B, UCP2, NAPRT, NSUN6, GGTA1, SPACDR, TMC8, ITLN1, IRS1, PDK3, MATN2, ZNF605, PLA2R1, SLCO1A2, TXNIP, VLDLR, SEMA5B, TFPI2, PCDHB15, SOX9, MAN1A1, TMEM35A, LRRC69, HES2, DNAJC22, CLEC1B, GFPT2, SLC7A5, CD36, SEMA7A, PRCD, LAMC3, EBI3, LGALS3BP, ELOF1, ADGRA2, THY1, XKR4, MTSS2, KAZALD1, MAST3, IFI30, RASGRP2, LRMDA, PDE3A, CYP26B1, CHPF, NHLH2, PTGIR, ARHGAP22, VCAN, SLFN11, DRC4, RNF182, PCDHGB2, TMEM121, TBX15, RGPD2, GDF3, SLC25A53, HTR1B, HS6ST3, BTK, CA12, MTCL3, ZC3H12B, LIN28A, NUDT4, CRACDL, FRY, NGFR, SHROOM2, FOXC1, STBD1, SLC35F1, PCK2, GPR83, IL27RA, C17orf67, ADAMTS3, MPZL3, ARSL, TEX15, CCDC3, ARHGAP27, GDF15, SAMD5, SEPTIN4, GBGT1, CNNM1, CSPG4, JDP2, RPGR, ZNF492, SDK2, JAM2, FLRT3, GMDS, ZNF469, APOO, CFAP298-TCP10L, TENT5C, CHRDL1, BCOR, LTBP1, ARHGAP20, FAM107B, RCAN2, ZNF724, INHBB, PCDH18, CD300LG, TRIML2, NAP1L3, PNPLA4, ABCA8, IL6, TGFBI, AK5, PCDHB8, MACROH2A2, GALNT7, SLC9A7, KMT2B, TMIGD3, PODN, SAMD12, TSPAN7, TXNDC5, TMEM233, ZIC1, WDFY4, SH3BP1, SPON1, IFIT1, LAPTM4B, SLC1A1, BMPER, PITPNM3, SLIT3, WDR72, SIRPA, ANPEP, ZIC2, LRATD1, LRRK1, SCUBE1, MXRA8, POU6F2, PCDHGB1, CD24, IFITM1, STON2, STEAP1, DAGLA, PANX2, CDK14, TBXA2R, EMILIN1, SLC46A3, F2RL2, ZIC3, GRIA1, FHIT, PCDHGA3, CDH11, PITPNM2, GPIHBP1, LIN7A, ALCAM, NEFM, MMP2, SLC29A2, MYCL, ZNF717, ITLN2, ROBO3, ZNF528, PTPRD, PPARG, NPL, CH25H, MX1, RASD1, SELP, CTSC, SIX4, IRX1, PRICKLE2, NHS, SEPTIN5, XIRP2, TMEM88, FAM229B, ASPHD1, GREM1, FRMD5, PUS7, TMEM163, SCNN1D, SLC5A12, G0S2, POLA1, PCDHB3, RCN3, CAMK1D, VWCE, CCL14, ASH2L, COL11A1, DIXDC1, CFP, CRTAC1, SHISA3, MAB21L2, PLPP4, OSGIN2, PSMB8, PITX2, FBN1, SPSB1, CRMP1, CCNA1, KLF5, IFI27L2, COL1A1, CDHR1, LGALSL, CYSLTR2, HEY1, NFIA, FRMPD2, ANO5, CACNA1C, PDE4A, EDIL3, KCNJ12, RRAGD, HOMER1, COL15A1, P2RX7, IGFBP3, NANOS1, PCDHA6, L1CAM, HSPB8, TRIM4, EPB41L3, RASSF9, BCL2L1, RUNX1T1, APOL6, FABP4, P3H2, ZNF585B, CLGN, GP1BB, KRT7, LRG1, KSR2, CXCL11, SH3PXD2A, CENPV, SLC7A2, LOXL4, FZD2, ITGA4, FAM78A, TNFRSF4, OTX2, STARD9, NIBAN1, NFIC, SLC6A6, CD248, EHBP1L1, ANXA1, POLR2M, ADAMTSL3, NET1, LRFN5, GGT1, TMOD1, COL3A1, NKAPL, GATA3, ADGRL1, PROX1, SLC2A12, AOPEP, MUC4, IQGAP2, VAT1L, ZFP62, CLU, GATA6, BGN, FN1, FXYD6, C3orf18, LCN9, FOXS1, MYOCD, TBL1X, PDE2A, CA2, YAP1, LTBP4, NREP, SPATA6, FBLN7, PLA2G4A, UST, INHBA, TINAGL1, JAK3, SCUBE3, DIPK2B, SPINT2, CALHM2, ERFE, IRX5, RARG, CEP126, ZNF248, COL8A1, PCDHB5, ZNF853, SLC45A3, GIPC2, ZSCAN20, SOCS2, GJA4, CLDN7, ADAM22, NPR3, PAPLN, STEAP1B, SLC45A4, MSMP, ZNF185, IGF2, MYO7B, PLXNA1, KLF15, HAPLN1, DNASE2, PRRX1, NEK8, CCL23, NTM, TRIL, IGFBP6, ZFP3, NPPB, PCDHA5, CLSTN2, GRIN2D, GAB3, HS6ST2, LGR4, HES4, IRF6, EYS, NEURL1B, PLA2G4C, RIPOR3, TLR3, ALPK3, CCDC102B, KCNN3, RALGPS2, PMEPA1, LY75, TMEM100, HEY2, AFAP1L2, PLXNB3, NOL3, EFNB2, LITAF, LRP11, MAP3K9, FSTL5, OSBPL6, FMN2, HFM1, LIMS2, DIRAS3, HOXB13, RNF170
